Gene lists read by software from the paper's tables and supplementary files (Rummagene). Names were converted to human gene symbols, whatever the organism studied; row order is not kept.

Genes (79): NEURL2, HOXA11, CBS, KCNQ5, SYNC, CD9, HTRA1, HOXA1, ZNF783, TYSND1, RYR3, PITX1, TAMALIN, HS3ST3A1, CPNE8, NDRG2, TM7SF2, PROM1, SDC1, LGALS3, SAMD14, CRABP2, GATA6, SIK1, TIMP2, ADM, RAB11FIP5, FOSL1, ZEB1, FOXK1, TAPBP, COL12A1, SPINT1, BOK, CAVIN1, ADGRA2, PYCR1, HES4, DTX3, PPP1R9B, TEX22, HOXB9, CHAC1, FUOM, ITPR3, PRLR, MKLN1, PM20D2, FGF11, CKB, DUSP8, FAM20C, PDGFB, ABCC4, AGPAT3, ADAM12, TMEM200B, PLTP, SNTB1, VLDLR, ADORA2B, XKR5, ETV4, KIF26B, NIPAL2, EPDR1, DHRS3, SCARF2, PALM2AKAP2, HOXD8, FGFR3, ARAP1, NKAIN4, FLT1, ARHGEF40, NUMBL, CTSA, PIANP, PIEZO1
Column: 41467_2018_5573_MOESM34_ESM.xlsx-Sheet1-Unnamed_1
Caption: Supplementary Data 32

Genes (527): IL36A, HNRNPCL1, LY75, SLC9A3, KIR3DL1, BSX, OLFM1, MT1H, EXOC3L2, CIMIP1, ZMYND15, B4GALNT2, PRR18, LHX3, CXCL16, ELOVL2, PTPN3, RDH8, PAX1, ETV7, ADRA1D, GHSR, GDF7, C1QL4, HSF4, OR4X2, ACTL8, LY6H, GDF10, UTF1, NOS1, TTBK1, SOWAHA, ZNF679, IFNL4, PPIE, ABCC3, IL36B, INA, SHTN1, NLRP6, NGB, TARM1, IL36G, RDH16, KIRREL3, OTOP1, CABP7, JAKMIP1, NRXN2, MT3, KLHL35, MEIOC, ACSS1, CCKAR, HOXA7, SPRR1A, CEACAM6, COL5A3, NFIX, WNT10A, KRTAP5-6, CYP26B1, DIO3, CPNE5, FBLL1, DEFB123, LHX8, HOXA3, HTRA4, NRL, ERICH1, MACF1, GRM2, LRIT1, KRT83, TMEM151A, HMX3, MCIDAS, ESPN, TUNAR, NKX6-2, APC2, PIK3CD, OR1F1, IHH, SFRP5, ONECUT3, MAPK8IP2, GFY, ANPEP, CD34, ANKRD30BL, KCNK12, MT1E, KCNK9, PRDM13, DAPK2, P2RX2, OR10AD1, MYH11, BMP8B, MLNR, PLCG2, HBA1, GPR12, SLFN12L, NEFH, GPR101, ZFR2, RAMP3, FRRS1L, MT1G, KCNK4, KRT77, OTOP2, ZFP3, FGF3, LHX5, MT1A, REEP1, SCNN1B, PSD2, HOXA13, MUC16, TRADD, CGREF1, SPINK2, BCL2L10, FBXL8, OR7A17, POU4F1, REG3A, FEV, BRINP2, PAQR9, MAEL, KCND2, KLRD1, HOXC10, CPLX3, NLRP4, ANTXRL, OR1M1, STXBP6, ECRG4, ZIC4, MMP25, HLA-B, HOXC11, CCK, MT1B, GRIN1, ELFN2, HES5, EPHA8, FBXO41, LYLDT1, ZSCAN18, COMP, OR4D2, CWH43, SLC6A17, PCDHGA9, ANK1, PAX4, SFTPC, CMTM2, KIR2DL3, TPBGL, P2RX5, PRKCB, DEGS2, SV2B, UNC5A, CALY, POMC, HTR1A, XCR1, HOXA2, ZACN, MAPKAPK2, KCNA7, LAMA3, GPR27, OR5AU1, PAX8, SLC4A11, GALNT14, ZNF736, OR7D2, UBQLNL, SLC24A4, NLRP11, OXT, SCTR, GSG1L, BAGE4, EDN3, ACTA1, MAP6, COL15A1, FOXI3, CCDC177, PLEKHD1, KCNC1, PRAMEF2, PVALB, HOXA5, DEFA5, SLCO4A1, KRT73, DUOX1, CHD5, PTPRN2, ASCL2, PCDHGB4, HOXA6, FXYD7, NEUROD1, GPRIN2, UPB1, CLIC6, CFAP77, FRMPD1, SLC18A3, SHISA7, CYP4F8, FOXE1, PTGS1, SERTM1, SCRT1, BEAN1, P4HA3, TBC1D1, EIF4E1B, ZNF595, NCAN, CLEC4G, FBXL16, GSX1, CPT1A, TMEM132B, PIGZ, SLC17A7, ULBP2, CYP2A13, SSTR4, HOXB13, SYN3, NOTO, CHP2, ABCC8, SLC60A1, CDK5R2, SHH, HOXD10, NPAS1, PHOX2B, GRM6, IL20, HCN4, RASGRF1, RASSF5, ARID3C, CDX4, LGI3, GFRA4, DGAT2, DBX1, NAT16, LTF, HBA2, HLA-F, KCNA10, ACP7, SLC16A14, NEUROD2, MDGA2, FFAR4, ATP8A2, PRLHR, VPREB1, PAX6, TMEM176B, KCNA5, SMIM35, DRD5, OR4D1, FOXA2, CDHR1, NKAIN1, FNDC1, NKX3-1, PKDREJ, CTAGE1, IL10RA, AMIGO1, NEUROG1, SKOR2, TLX3, IKZF1, CHRDL2, SLC6A1, RESP18, HAP1, TDRD10, SKOR1, MPPED1, CHRNA3, PRG2, KCNJ9, SMIM43, FAM135B, KSR2, CRMP1, KIR2DS4, VSIG2, HOXD4, CDH4, EN2, SHE, HTR6, ACSL1, SYNDIG1L, BAGE3, SRD5A2, CACNA1E, EOMES, NDRG4, RAET1G, TNFRSF8, CLEC2L, CDH22, PDE8B, SNCB, UNCX, TEX19, LRRC71, PODN, FAM81A, FRG2C, IQSEC1, HBM, B4GALNT1, GLP1R, POM121L2, AQP5, ACOXL, SLAMF1, PITX3, TMEM176A, PCDHGB6, SLITRK5, DOCK8, SLC46A2, SCN4B, PCDHGA11, GABRG1, CCNA1, KLF14, PARP12, TMEM45B, DMRT3, VSX1, PTGER2, SLITRK1, EPO, PATE1, LRCOL1, HS3ST2, DCAF12L1, ADAMTS8, SLC6A2, TEKTL1, DCD, LRRC38, CDH23, OTOP3, BAGE, PCSK9, TBX21, AMPH, ACTL6B, WFDC12, MT1M, SLC10A4, DSCAML1, OLIG3, CD207, TBX5, VSX2, PPP2R2C, SIDT1, BAGE5, DMRT2, HES3, MANEAL, ATP6V1C2, BARX1, SCUBE2, SQOR, STK32C, CAMK2B, PRAC2, OR7D4, VWA5B2, RASL10A, ROBO3, GCGR, ESYT3, HMX1, SCUBE1, CCNI2, SLC6A5, KCNH3, KCNQ3, BHLHE23, GPR139, PCDHGA8, ABO, PRDM12, ELAVL3, HRK, HSPA6, RET, DCHS2, ZAR1, SPP2, INSRR, PROKR2, ZMYM1, IL1RAPL2, HOXC9, PROP1, FEZF2, SIGLEC5, RRAD, GLS2, SYT2, KCNK17, THNSL2, TUBB4A, OSR1, PHOX2A, CPNE7, PPP1R14C, ZNF727, KY, PCP4L1, PCDHGB5, AGAP2, FOXE3, KCNC2, CBLN2, RIPK3, HOXB6, LY75-CD302, DUOX2, AMN, ZNF578, ILDR2, DUOXA2, DCTN3, ARX, CELSR1, DRGX, NPY4R, TRH, TMEM74B, FMNL1, KCNQ1, PDE2A, MARCO, HOXC13, ESX1, GPR4, LILRB1, PDE10A, FLT4, CA7, CADM4, SYT5, CRYBA2, SLC1A6, DLX4, SLC6A3, ADAM11, ZPBP2, KANK4, DUOXA1, HLA-G, MYOD1, PRAC1, PIK3R5, EPHA10, CNGA3, TSPAN11, SCN5A, RASGEF1A, RTBDN, ADM2, PALM2AKAP2, CCDC185, OTX2, CYP2A7, SLC6A7, ABLIM2, HID1, SIX2, EFCC1, ASIC2, CACNA1B, GPR26, ITGA7, FAIM2, KCNS2, ATP10A, MOCOS, HES2, HOXD1, SYT12, LACRT, FBLN7, FBXO39, HOXC12, GSC2
Column: 41467_2018_5573_MOESM34_ESM.xlsx-Sheet1-Unnamed_2
Caption: Supplementary Data 32

Genes (92): DRAP1, EGR1, TSC22D1, ZFP36L2, ZC3H8, RFXANK, NPAS1, ZNF585A, ETV5, SRF, ZNF814, ZFP69B, ASCL2, HOXB2, XBP1, KLF15, MEIS2, MYPOP, POU4F2, SOX9, STK16, ZBTB14, DLX2, RXRA, FOXA3, HOXA7, RARG, TF, FOXF2, FOXA2, ELF5, NR1D1, TBX5, ZNF132, IRF3, EGR3, ZNF16, EDF1, NR2F6, CIRSR, PPARD, HOXD4, IRF1, TEF, ZNF93, HOXA10, KDM1A, ZNF483, MTA3, GAS7, NFXL1, AIRE, VDR, ZFP90, BTAF1, BHLHE40, THRB, ZBTB48, TFCP2L1, ZFP36L1, NR6A1, ARID5B, CREB3L2, NKX6-2, PBX2, ZNF454, ZFPM2, NACC2, PGR, ZNF334, TCF7, HR, PAX8, TAF10, BARX1, MNT, NRF1, HOXA5, TAF12, CREB3L4, ELK1, SCAND1, FOXC1, ZNF397, IRF4, SNAI2, NFKB2, ZKSCAN1, ZNF213, TCFL5, MLXIPL, NKX3-2
Column: 41467_2018_5573_MOESM5_ESM.xlsx-Sheet1-Unnamed_2
Caption: any module were excluded from the analysis. WGCNA of human fetal musculoskeletal tissues defined 1**3**  Supplementary Data 3

Genes (63): GATA5, MYOCD, ZNF92, ETS1, KLF1, DLX6, RUNX2, VAV1, NFYA, NFIA, ELF3, GATA1, LMO2, HNF1B, NFIB, JDP2, TFEC, SPI1, STAT4, ZNF628, FOSB, PPARA, HSFY2, DLX5, FOXN2, RHOXF1, ZKSCAN4, SOX17, BCL3, IRF6, IKZF1, ETV4, CREB5, ZNF287, EAF2, MEF2C, GFI1, RUNX3, WNT5A, MYB, SIX4, ZNF30, KLF5, ARNT2, CEBPE, LHX1, CTNNB1, MYRF, TCF3, PPARG, ARID3A, DMRT3, TRIM25, FOXL1, PAX5, SNAI3, PKNOX1, ZNF239, TF, NFE2, MSRB2, NFIX, ZNF630
Column: 41467_2018_5573_MOESM8_ESM.xlsx-Sheet1-Unnamed_2
Caption: Supplementary Data 6

Genes (569): HUNK, THOC6, PCGF2, RGL2, MMP23B, JADE2, BCAP31, CD9, SH3TC1, IL6R, GADD45G, FHOD1, PLXND1, CLDN4, SLC16A5, GPC1, RCOR2, TM7SF2, ZNF423, SEMA3B, ITGA4, DOK4, VWCE, CTSB, OTUB1, DGLUCY, SDK2, COL24A1, PROSER3, TSPAN4, PPT2, SLC33A2, NYNRIN, PRPH, CSNK1G2, STAT5A, BAHCC1, H2AC16, ARHGDIA, GPER1, FJX1, TRIL, MPG, CAV2, GMIP, RIN3, HMGA1, SKI, NR1D1, HOXC4, PRR7, GALNT18, PTPRU, FBLN1, ZMYND12, H2AC25, RBM15B, ARL10, ZBTB47, HS3ST3A1, RHOF, MRGBP, PPP1R13L, PDZD7, ENTREP3, FLNC, FADS3, TRAF4, NSMF, CBARP, CUX1, MTSS2, NFATC4, SERPINE1, SNAP25, TCEA3, NEK8, PDLIM4, MDK, PRRX1, SPAG4, ITGA11, IGFBP7, TWF2, NFKBID, KIFC3, TNFRSF12A, HOXD11, HSPB2, TRIM65, SSBP4, SYNM, RARG, TEAD3, CRELD1, ZMIZ1, ACTG1, STC2, MBP, INAFM1, PLPPR3, SLC25A39, DYNLT4, ITM2C, SNAI1, CSDC2, GYPC, KDELR3, SIX5, WNT5A, FOXK1, RIN1, PKDCC, PCOLCE, MAFB, HCST, DUSP7, ZNF503, DAB2IP, LMF1, RIMS2, KLF16, RNF187, ZC3H12A, FASTK, SUN1, SPINT2, SBNO2, NIPA2, CACNA1G, P2RX6, TRIB3, HSPA1A, SPHK1, COL16A1, PRRT2, OSBPL7, PDLIM7, TBC1D10B, SLC25A45, IFITM10, PISD, TPM2, FBXO17, G6PC3, ADAM12, SEMA3F, WDR90, LOXL1, EPS8L2, ANKRD13D, THY1, CDH3, PALD1, COL6A3, HAUS7, TP53I13, AP1G2, ABHD14A, MYADM, TMEM250, SCARF2, NFATC1, EVC2, CAPN15, PCOLCE2, ZFTA, TXNRD2, TGFBI, FAM43B, FGFRL1, PER1, ADM, KLF11, CNRIP1, LRP5, TBKBP1, CAPS, SLC66A2, TGIF2, HOXA10, ISLR, CLCF1, NOL3, LIMD2, TBX4, ZNF414, PDGFRA, COL5A1, ADAMTS4, SLC35C1, ETNK2, TNK2, EHBP1L1, SLC29A2, ERG, KHNYN, BCL9L, COL13A1, RRM2, AGAP1, RNH1, FXYD5, HRCT1, RPS6KA4, LTBP3, MAFK, PLCD1, DKK3, INF2, PITPNM1, PLXNB2, STING1, VARS2, COL27A1, THBS3, IL17RC, SH2B3, LOXL3, GPR157, CYB561, SMAD3, UCKL1, SAMD11, STMP1, ARHGAP23, EFNA1, HTRA2, MCRIP2, IFT140, NES, TRIP6, DACT3, B3GNT7, ANGPTL4, GPR176, SREBF1, PGAP6, ENG, STUB1, MYO15B, ISYNA1, ARHGEF2, MAGI1, TREX1, EMILIN1, MRPL23, SYNPO, NAA38, ZMYND8, POLR1G, SOX8, TAPBPL, TBX6, ABCB6, FASN, DLX2, CA14, NR2F6, TGIF2-RAB5IF, TNS2, CX3CL1, COL9A3, AUP1, PHLDA3, PPP1R9B, PPP1R14B, ACVR2B, TUBB3, PHF11, PTBP1, RNF149, ELN, PCDH7, BGN, HES4, SH3BP1, CDC42EP5, COXFA4L2, ATOSB, NCR3LG1, ACTB, EGR3, SLC35E4, CYB5D1, VAV2, CHCHD10, GLI1, TAMALIN, COL1A1, BTBD6, DMPK, CD248, TMEM238, H1-0, TK2, KIF26B, GPSM1, NPAS2, KIAA1614, C8orf58, DHRS3, LTBP2, CBLN3, MPDU1, FAM20C, SH3BP2, ANGPTL2, NOTCH1, MKNK2, C1QTNF8, LAMA5, KMT2B, PPP1R3G, PLAC9, MYL9, SHB, NQO1, MOB3B, ARSI, STAT6, APRT, NAT14, ADGRA2, COL6A1, COL11A2, P4HB, CACNB1, HOXC11, GRIN2D, HSPB7, RPL28, PHPT1, SIK1, CCDC28B, PSMG3, HOXA9, PPCS, S100A1, PTTG1IP, MAP4K2, PLEKHO2, TAGLN2, TRIM8, CAMKK1, MEF2D, CAV1, FBLIM1, KAZALD1, INKA1, MAFG, ITPR3, ARAP3, SSC5D, CRYAB, ITPRIPL2, OBSL1, PRR5-ARHGAP8, PLEKHH3, CLMP, CTSA, ENO3, RSPH6A, ZFP36, MKX, SFXN3, AHNAK2, NRP1, SLIT2, CHST3, IGDCC4, GTF2IRD1, CHST1, IFITM3, CD151, PFN1, TUSC1, ZNF580, NEURL2, COL9A2, PCGF3, VWA1, SPATA2L, ABHD14B, TJP2, REX1BD, BCL7A, ABHD14A-ACY1, TRIM47, C2CD4D, ETV4, NPR2, DDB2, DLG4, SH3PXD2B, HSPA1L, EVA1B, ATN1, PTPMT1, CDKN1C, PRXL2A, ORAI3, ADCY7, GALE, MDFI, MTX1, CRABP2, SLC16A3, JPH2, SH2D4A, PHF21B, MCAM, EPHA2, PWWP2B, H2BC26, AP5B1, FKBP5, FUT4, TAGLN, PDGFRB, HSD17B14, LGALS1, FBXO2, PRICKLE3, JDP2, ZNF581, TLCD1, TBX3, UBALD1, MFAP4, BCL3, LZTS2, PHLDB1, EEIG1, ACADVL, GIT1, WNK4, LENG9, CPXM2, CYS1, MICALL1, JUP, ABCA1, MC1R, EPAS1, CTDSP1, PACSIN3, P4HA2, IGFBP5, EGLN2, KLF9, RIPOR1, VAMP2, GADD45B, LTC4S, ABCD1, ASS1, KAZN, OAF, USP43, FOSL2, RXRA, PGF, FAM174C, ZNF783, COMT, PIEZO1, LRRFIP1, CGN, TRIM2, FAAP20, FBXO44, MXRA7, NFKB2, IL11RA, SYT11, BTBD19, ASPSCR1, GPR153, XKR5, RAPGEF3, HDAC7, ABTB1, VASN, CBS, TSPO, MGA, TOR4A, HOXC5, KLF4, IFITM2, NINJ1, SSH3, SAMD14, PLEKHG4, SH3PXD2A, TCIRG1, CCR10, SLC22A4, PALM, EFNB3, CALML4, DERL3, SACK1G, RAB11FIP5, CCDC8, KDELR1, INHA, CDK20, SLC45A3, SALL4, GPR3, HSPB8, SPRY4, GSDMD, TMEM107, CNN2, CAVIN3, GJC2, CEBPD, PPP1R18, MKLN1, HOXC6, MUC1, RILP, GSE1, PER2, FABP3, DENND3, IL11, CDHR2, RTKN, HEMK1, HSPG2, KCTD11, PCDH10, RNASEH2B, C15orf62, PDGFB, IRAK1, ULK1, ZNF362, AK1, CDC42EP1, FLNA, VASP, GPRC5C, FGF11, MEAK7, TMEM200B, SLC19A1, LIMK1, COL18A1, SMIM5, CAVIN1, CIC, AEBP1, ADAM33, DDR1, SYNC, GON4L, CCND1, HOXA11, HSPB6, MATR3, GSC, UFSP1, MYO1C, MIF
Column: 41467_2018_5573_MOESM35_ESM.xlsx-Sheet1-Unnamed_1
Caption: We utilized ChromHMM44 to generate 12 chromatin states for all cell types (Supplementary Data 30–**33**)  Supplementary Data 33

Genes (799): HES3, TCL1A, NMS, BCL2L10, HOXD10, KRTAP10-5, PCSK9, LIN28A, PCDHGA12, CYP2A6, PROKR1, GJB6, TSPAN33, LCE1F, ZNF512, MLXIPL, AATF, PDE4A, SNCB, HTR1A, HAP1, LTF, PCDHGA4, ATP8A2, FBXO41, SYNDIG1L, GPR139, DUOX2, KCNK18, DSCAM, FADS6, HOXA7, SLCO4A1, ANK1, C1QA, CD70, RNF220, SHE, DEFB135, CPLX3, DRD1, PTPRT, SHISA7, PNCK, CA7, FMNL1, KRTAP5-9, LRCOL1, BCL6B, PRSS33, PRDM13, HOXB6, UBXN10, PPP1R14C, MT1M, GHRHR, LILRB1, HLA-DQB2, KCND3, GABRG3, NPAS1, CALCA, PTCHD3, PRODH, ILDR2, DRGX, PLD5, KRTAP5-5, FAT2, OLFM2, MT1A, KCNA7, BCAN, CCK, PHOX2A, MUC12, PIWIL3, SYPL2, FBXL16, GJD2, OR7A17, UBL4B, KCNK17, HPCA, SLC35D3, POTEA, IFNL2, SLC30A2, KRT37, SCART1, VENTX, NT5C1A, CLDN3, DIPK1C, MYO5A, HMX1, CD300A, TMEM176A, SIGLEC14, TMEM45B, HPSE, GPR4, ATP1A3, GPR12, TRH, CWH43, WSCD1, KHDC3L, PTPRN, CEACAM4, KCNH3, GRIN1, CD72, ACSL1, PAX8, OR2C1, OR4D2, SPP2, PDE1C, KCNA10, GCGR, DTX1, PCDHGA7, APOBEC3A_B, ANKRD30BL, NODAL, PLK5, RGL3, SLITRK1, GNAZ, WNT1, RPS6KL1, KLK4, ASB18, MMP25, SCN5A, S100A7, NPM2, RAET1G, GLS2, GPR148, ADGRB1, ACR, PRR21, BSPRY, HBM, KCNQ3, CYP1A1, ACSS1, DPEP3, CAMSAP3, MPPED1, NOS1, PCDHA3, HLA-F, UTF1, DNAAF3, SLC8A2, ABCC8, CBLN4, KRTAP5-2, TMC2, SNX31, EPCAM, SIGLEC5, LINGO4, MOGAT3, MOV10L1, ADGRA1, SBSN, UGT1A7, ZP2, FCN2, CXCR2, ACSL6, PLIN5, PTH2, SMC1B, PIGR, CPN1, HOXB9, VWA5B1, ASCL2, URAD, PCDHGB3, APOBEC3A, NKX3-1, CCKAR, SLC6A1, ZMYM1, CNGA4, PRR18, SLC1A6, TTC34, SCTR, CPNE5, DUOXA2, VPREB1, MYOD1, HBQ1, MYCL, ZIC4, OR1K1, JAKMIP1, GAST, BEAN1, CYP2E1, KCNC1, ACTL6B, ADAMTSL5, CDH16, KRT9, CARMIL2, BTNL8, FGF17, TERT, ARID3C, KRT83, GLDC, PKDREJ, HOXD4, KCNS3, GP1BB, PDYN, IGFL1, VWA3B, REEP1, BARHL1, PHOSPHO1, KRTAP5-7, PLAGL1, ATP2B2, ABCC12, PSD2, SEC14L4, ZNF556, TAS1R2, GABRD, KLK7, KLHL33, ECHDC2, KCNG2, ZFR2, FRMPD1, VWA5B2, HOXD1, FCRL6, TUB, PCP4L1, SLC6A7, AP3B2, RETN, COL15A1, PCDHGA3, TUNAR, AGAP2, UNC5A, LRRC55, AMBP, CACNA1B, NFASC, IL36G, LY6H, DRD5, OR7C2, CD300LG, NPY4R, ARX, ALOX15, PROKR2, PAX4, RIIAD1, HTR6, SLC7A10, C1orf115, GCKR, HRH3, NAV2, ESRRB, HS3ST2, C7orf57, HOXB3, LRRC71, CHP2, TRIM15, MESP1, B3GAT1, SCNN1G, ACTRT2, RNF130, CIMAP1A, PIK3CD, TRANK1, TBX21, SLC1A1, PVALB, ABCG4, NAT16, VSIG2, UCN3, PDE2A, PRRT4, DNAJB8, TRIM40, INA, SERPINA9, RAB3B, MS4A15, UNCX, TMPRSS2, LYPD4, SLC22A31, KCNJ9, KRT76, PTGS1, CPLX1, BAGE3, CFAP77, SHISA8, FFAR4, GPR31, TPBGL, SYT5, FBP1, ULBP2, OLIG3, PRKACG, OR10AD1, ANKRD34B, RHCG, RTN4RL2, ATP6V1C2, TP73, CLDN5, LHX5, RSPO1, TMEM151A, FA2H, GPA33, PRKCB, OR1G1, SLC6A3, SIGLEC12, CHRDL2, PFN3, UPB1, SYCP1, CAMKV, ZFP3, GLP1R, KLRG2, RASSF1, WNT16, DRD2, SCRT2, PYDC1, HCN4, WNT4, MT1G, SIGLEC8, PKD2L1, CABP7, COL5A3, RPA2, MAPK8IP2, TREML4, HAS1, CLEC4F, P2RX2, TXNDC2, AHSG, KIF19, CA4, NGB, SPINK2, EDN3, NRL, KCND2, HK1, TUBA8, FAM124A, IGFBP1, PTPN5, PPP2R2C, TBX5, VN1R2, LMO1, MT4, ACTL8, ECHDC3, GJA4, ENTPD3, TARM1, TRPM2, C1QL2, HLA-DOA, OR1J1, BTN1A1, SKAP1, CEACAM20, RDH8, BMP8A, RASGEF1A, DMRT2, CHGA, CCDC177, SLC6A2, XKR7, FGF4, ALX4, SLC22A16, PAQR5, S100A7A, OR5AU1, CNFN, RDH16, FEV, TMEM176B, AVP, SFTPA2, IGFL4, SPATC1, DOCK8, URI1, GLRA1, SELENOV, LAIR2, PRIMA1, TDRD10, CALB2, OXGR1, TANGO2, HOXA2, DEFB123, ATCAY, HRK, FAM184B, FCRLB, RGS6, FLT4, NCCRP1, KLHL35, SLC5A5, SLC17A7, HOXB8, CDH22, ERICH5, RET, ALOX12B, PCK1, ALPL, LEP, ETV7, TTC39A, MEFV, LHFPL4, GNG4, OR4D1, HBA1, ZNF560, KRT77, BICDL2, L1TD1, BRINP2, EVA1C, EPO, PCDHGA11, MEIOC, PAX5, PKD1L3, KIRREL2, CLEC2L, MT1H, VAX2, FOLR2, SLFN14, GIPR, SEZ6, CFAP100, PCDHGA1, ANKRD29, ADAMTS17, CYP2F1, PRSS38, CALY, ESX1, MARVELD3, DLK2, CRYBB2, ZCCHC12, KLK1, TNNI3, DMRTC2, CRYBA2, CDH4, RBP7, VRTN, FAM135B, ALOX5, TTBK1, H1-7, SFTPC, TMEM61, TEKTL1, ANO1, PM20D1, OTOP2, ADRA2B, KCNQ2, CLEC4G, MYH6, PCDHGA6, RNF222, STMN4, PDZD4, GPR26, SSTR4, SCRT1, GSG1L, RASGRF1, MEIOB, F12, ERAS, ACTA1, GRIN3B, ERN2, OTOP3, ART1, LGR6, CNGA3, ZPBP2, TNFRSF10A, HBA2, SERTM1, CCNP, CCR7, LRRC38, RAX, NMRK2, LAMP3, SLC46A2, SLC25A48, ARVCF, PLB1, C9orf152, MPEG1, IGSF21, GPR101, KLF17, PCDHGA9, CNNM1, AOC1, ZMYND15, NEUROD1, IGLL5, ADAMTS8, SLC66A3, NANOG, KRT72, MCIDAS, MMD2, CLDN11, CEACAM8, NUPR2, RIBC2, CD207, KCNK16, CHIT1, VWC2, CATSPERZ, STXBP2, GJB3, PRSS16, LGI3, PRDM7, FRG2C, PLA2G2C, USP29, EPHA8, SMIM35, OTOP1, TMEM235, EPHA10, SLC18A2, BSX, BEST2, REC114, GALNT14, FCN1, SHH, TCP10L, DEGS2, GPR78, KLC3, SCGB1C1, NXPH1, MROH2A, HID1, CFAP65, GSC2, TNFRSF9, IL36B, CABP1, SYT2, KRT25, PRSS55, IHO1, CACNA1E, TUBB4A, DLX4, GCM2, MLNR, NCAN, ZSCAN18, KRTAP9-1, RRAD, NOS2, ADCYAP1R1, CELF3, ABO, PCDHGB5, CCDC63, AMN, KCNK4, ACP5, PSMB8, RASSF5, RBM46, SYCN, DGAT2, ROBO3, OR7G3, ISM2, BAGE, CST9L, SGPP2, OR10G3, MBOAT4, KLK2, SLC6A5, IFNA13, KRTAP5-3, SLC6A18, NKX6-3, CDHR1, ESPN, LILRA4, RAB11FIP4, RDH13, ONECUT3, WNT7A, C16orf78, NEURL1, KRT74, RTL1, HES2, BOLL, CHAT, GPRIN2, SYT3, HORMAD2, SLC60A1, FOXR1, BIK, IFNL4, GDPD5, KCNS2, TTC22, FRRS1L, OTX2, DSCAML1, TMEM8B, RASAL3, AJAP1, SYN3, PLPP2, PHOX2B, CRMP1, FNDC1, PAX1, EFCC1, DPPA5, RAMP3, HTRA4, WNT10A, MT1F, RAB6B, ACOT4, RNF212, FOXE3, CALCB, MYO1H, MFSD6L, TGM5, LRTM2, MT3, HAPLN2, C2orf72, CHST8, CXCL16, SLC4A11, EIF4E1B, B3GNT4, NRXN2, B4GALNT1, DLL3, MAEL, OR1I1, KCNH4, RAET1L, KCNF1, KRT73, ADAP2, RIPPLY3, TMEM74B, ZACN, SKOR1, NOTO, DUOXA1, OR6B2, MT1B, GLB1L2, SCN4B, DCAF4L2, POMC, RIPK3, SLC10A4, SCGB1D4, MYT1, GFRA4, NLRP4, BSND, GOLGA7B, IL12RB1, CACNA2D2, TFCP2L1, ZNF540, PCDHGA5, TTC9B, POU4F3, OR2Y1, CYP2A13, KRTAP13-1, OLFM1, SLFN12L, AP1M2, BAGE5, NTSR1, DUOX1, NEUROG1, BAGE4, B4GALNT2, CHRNA3, OXT, KSR2, PLEKHA7, OR6B3, KCNQ1, KRTDAP, SLIT1, PCDHGA2, GFY, ABHD12B, PAX3, CCDC185, KCNK12, ADAM11, TMEM151B, CNTN2, CAMK2B, PNPLA5, PIK3R5, CACNG5, HCK, OPRD1, DBX1, CNPY1, NLRP11, KRTAP19-2, INSRR, ACP7, USP44, SPIB, DMRT3, CDK5R2, CCDC27, ERVMER34-1, KRT3, OR2V2, KLK15, OR1B1, CALN1, DAPK2, DMTN, SLC9A3, TFAP2E, SFRP5, RGS11, LHX8
Column: 41467_2018_5573_MOESM35_ESM.xlsx-Sheet1-Unnamed_2
Caption: We utilized ChromHMM44 to generate 12 chromatin states for all cell types (Supplementary Data 30–**33**)  Supplementary Data 33

Genes (84): HOXA6, HIC1, GRHL3, GLIS2, MEOX1, TWIST2, HES1, RBPJ, TEAD2, HOXA3, CSRNP3, JUN, NR4A3, HNF4G, HOXD10, RUNX1T1, OTX1, GATA6, ZNF436, TBX20, RORB, SOX4, FOS, GATA4, CBFA2T3, VAX1, DACH1, NFKB1, MAFF, ZNF14, CREB3L1, REL, KLF10, SATB1, TF, SMAD1, MEOX2, ATF3, ZNF726, PRDM1, WT1, TAF4B, MYC, EBF1, PLAGL1, IRF8, GATA3, NOCT, MITF, ZNF182, CSRNP1, NEUROD1, ID3, GLI2, ZNF624, ZIC5, CEBPA, MEIS3, TBX3, RCOR2, HLF, IKZF4, GATA2, ALX4, ZNF750, TRIM22, NR5A2, ZIC2, SCRT1, MKX, JUNB, KLF11, SOX6, ZIC3, CARF, TBX2, ZSCAN23, FOXG1, IFI16, ZNF155, MNX1, TRIM29, HOXC13, RAX
Column: 41467_2018_5573_MOESM9_ESM.xlsx-Sheet13-Unnamed_2
Caption: generated a table for each module listing membrane-associated proteins and transcription factors (Supplementary Data 3–**7**)  Supplementary Data 7

Genes (230): KLHL3, RCSD1, SEC11C, PDK2, SNX9, CHST1, PDE1C, JAG1, MKX, MET, POU3F3, MRAS, MPZL3, UNC13B, KIAA1549, CAPN1, RHOD, UBXN2B, MATR3, NDNF, SH3BGRL3, MICALL2, KANK2, ADRB2, MYO5B, INSC, LCTL, C1QL1, UCN2, TNFSF15, DIP2C, GPR87, P4HA3, AGXT, RPA2, PEDS1, TMEM88, OTUD4, MSMP, ISG20, INKA2, TIFA, HAPLN3, KCNQ5, LGALSL, CIMAP1C, TAGLN2, IFNE, TMEM43, GJB2, ZP4, IRF4, COL16A1, OTOS, RASL12, MYLK, TFPI2, GLIS3, WFDC3, SLFN5, FAM241B, HAS3, DNAJC27, SPATA19, DLX3, TCEA3, RASA3, IL33R, TLR2, BLTP3B, RCVRN, MDK, LRP8, OSBPL5, C3orf52, MPZL1, GNG12, FXYD6-FXYD2, FLOT2, UCMA, SFRP5, SLITRK4, CCN4, SYTL4, SLC30A1, PIGK, NGF, HSPA12A, TNFRSF10B, SEMA6D, CALM2, ALDH1A2, IL1R1, ZEB2, PDE10A, GREM1, BTG2, TM7SF3, NR4A2, PAX1, BLID, SPARC, ZNF468, NRN1, LMO2, RCL1, PSD4, HR, ELOVL1, ZNF385D, PRRX1, ZFP69B, DNAJC25-GNG10, TNFRSF18, MYL10, DHCR24, UQCC4, LYPD3, RAET1L, COL14A1, LAMC2, RGL1, KCNMA1, C1QTNF12, FRMD6, C9orf72, CDC42EP3, FOXF2, VAMP8, CELSR1, B3GAT2, TGFB3, CIDEB, CCDC126, HOXB2, SUN1, CPZ, SPCS3, EMP1, DSCAML1, EVA1A, TP53INP2, CDON, FBLN7, SNTB1, IL17RC, LTBP1, PPARD, ADGRG1, PPP1R14C, ACVR1, ADGRD1, SLC35E4, CRADD, TP53I11, SPATA7, SLC7A8, EVL, PAPPA2, DPYSL3, LOX, MAGI1, NFKB1, ADGRG2, RDH11, DUSP10, ADTRP, CCDC92, KIAA0232, DLG1, FST, PDE8A, ABCA8, DNAAF11, EGR3, FIBCD1, FZD10, MID2, SCG5, GEM, NRP1, MICA, NRP2, SC5D, PXYLP1, FGD4, FGD5, GPC1, ARHGAP42, EPHX1, MYOF, MAMLD1, TNP1, VCAM1, MAN2A1, PLAU, CAPN2, SH3TC2, RFX8, BCL2A1, MEI1, GCSAM, SLC26A2, TPD52, FMOD, CHSY3, RYK, HEG1, PXK, ITGB3, MAST4, TAGLN3, HSD17B7, APCDD1, RBMS3, CCDC80, TMX4, HIPK2, THBS2, BSCL2, BDNF, TMEM158, ATP6V0A4, CDCP1, ALPK3, AQP5, RBPMS2, TM4SF1, FXYD2, PCOLCE
Column: 41467_2018_5573_MOESM11_ESM.xlsx-Sheet1-Supplementary_Data_9_Gene_modules_defined_by_WGCNA_performed_across_4_stages_of_human_cartilage_ontogeny
Caption: determine which genes were specifically enriched at each stage, we used WGCNA to define **9**  Supplementary Data 9

Genes (852): PELI3, SBF1, ANKMY1, PDGFC, MYL5, ARL8A, CSTB, SMN2, RANGAP1, MGST3, CYRIB, MAN2C1, PDCD11, PNO1, WDR46, IFITM1, DNAJC19, RRP7A, AMDHD1, LYAR, CCDC124, SUGP1, XYLT2, MLXIP, EMILIN1, FARSA, SBNO2, POLR1A, RANBP3L, DUS2, BOLA3, ATG4B, SERF1A, ZBTB47, ATP13A1, RPTOR, THOP1, STRN4, NPAS3, MRPL12, DHRS11, GFER, ARRDC2, NIPSNAP3A, CAMTA2, SPINT1, KLF16, H4C3, C1GALT1, UBE2M, LBHD1, SVIL, BYSL, KDELR3, RHBDF2, PRKACA, ACTN4, ZFP41, MRPS9, GOLIM4, RASA4, RBP5, HINT3, KRI1, IMPDH1, DUS3L, TRAF2, PYCR2, AATF, PFDN4, AMOTL2, FLAD1, FERMT3, MAP3K11, SCX, MNMIP1, ARHGEF18, RPL36A, DIRAS3, CFHR3, EHD1, TCOF1, GTF2F1, WASHC2A, CAVIN1, SLC25A32, NCOA5, RNF126, WNT5B, DNAAF4, DHX38, MYBBP1A, UBE2Q1, PTDSS1, SOCS1, MRPS25, FTL, CRACR2B, TRNT1, DGKZ, VARS2, FABP5, ZNF653, TNXB, PIGF, CMSS1, ELL, DNAJC24, MROH1, MPV17L2, FOSL1, TMEM14C, CSF2RA, PILRB, DNAJC14, ROGDI, ASAP1, MAPK8IP3, UBALD1, AFG3L2, UBTF, TMEM42, ITGA2, LMNB2, FKBP9, RANBP1, NOC2L, GALNT17, NOLC1, STX1B, SLC27A4, NCLN, FUS, GIGYF1, PIGW, ACP2, VEGFB, NTN1, CDC37, MLEC, AXIN1, CSMD2, EVI5L, GOLGA3, PPP1R15A, ADAMTSL2, DRAP1, GNL3L, STX5, BACE2, CEP170B, MMP2, EFHD2, DDIT4L, TATDN2, NF2, KMT5A, TCF7, CFAP68, PSME3, RELT, ORMDL3, PELP1, CENPB, CLEC3A, CHERP, ARMC6, BCL2L2-PABPN1, H2AC12, SMARCD1, TMED9, TBL2, NOP14, IFT54, MTG1, UQCR11, C17orf107, ADH5, NTRK2, RNF207, ABCF2, CX3CL1, RRP1, GTPBP4, TRAPPC14, SNRPB, SH3BP2, CCDC85B, ZNF316, LIG3, RGS14, DDX10, WFS1, ABCF1, KPNB1, SPNS2, R3HDM4, EIF4G1, WDR74, CNTFR, SURF6, ZNF276, HMGB1, ZSCAN25, FADD, METAP2, CXXC1, MUC12, JCAD, TRAPPC1, PRICKLE3, CLTB, GYPC, SURF2, GRK6, COL6A2, TUBB4B, KIF16B, BARX2, PIR, MECOM, ACCS, UPF3B, FAM43A, CEP164, MCM3, GADD45GIP1, TNS4, TUBB6, NOB1, MLPH, DOHH, DYNC1I1, TEF, ZNF787, HNRNPAB, SAXO3, SCARB2, KIAA0930, HSPBP1, SMYD5, SLX9, DDT, RFLNB, RRP9, CHFR, RELA, MICAL2, TRMT1, FMC1-LUC7L2, ADRM1, EWSR1, SIRT7, SPOCK1, FPGS, ZNF853, GMPPB, KMT2B, TLE3, TIPIN, PFDN6, POLR3H, TNIP2, HMGB3, CCDC9, TBXAS1, POLE3, FXYD1, RSPO3, ACTN1, H2AC20, INO80B, CDC42EP5, NSMF, SPAG4, LETM1, L3HYPDH, GRAMD4, BAX, MTAP, PLPPR2, TOMM40, SLC25A25, SLIRP, ZBTB7A, PDAP1, DDX23, ULK3, SLC17A5, MGAT2, ST6GALNAC6, FBXO46, ID2, ABCC10, RPL41, GPANK1, MIER2, ZNF362, PARVB, DBNL, CLUH, PHLDB3, LRRC38, MRTO4, CENPP, SF3A1, SUN2, CYRIA, CAPN15, RPS19BP1, PGAM5, CPAMD8, BIN3, FGFR1, FAM156A, TRMT61A, ALCAM, TIMM10, CUEDC1, RAB23, MSTO1, ADH7, BORCS8-MEF2B, BCL6B, WDR3, AIMP2, KLHDC4, FHL1, RBM19, BRMS1, ATP13A3, ZNF598, ACSL1, DHX37, FOXC2, BRF1, GIPC1, IGF1, GPAT4, NOP16, AFDN, ALKBH7, PDLIM5, ENGASE, RNASET2, NRGN, CD46, UPF1, FLYWCH2, AIRIM, RPUSD1, INO80E, EML1, EIF3B, MAP3K10, NBEAL1, CMPK1, PRDX2, GNL2, LRFN3, SNRNP70, QTRT2, ZGPAT, FAM222A, ACAA2, NMT1, UBE2S, ALG3, LRRC59, ADAM9, ITPK1, SF3A2, RASGEF1B, ZNF302, FBXL19, GLDC, POLR1C, SNRPF, LSM4, FCGR2A, PTRHD1, WTAP, PAK4, NME1, ZBTB7B, REXO1, ICAM2, ANG, HOXC4, PITPNM1, TLE2, UBTD1, SLX1B, KLHL21, RSPH10B, TVP23C-CDRT4, GRWD1, FBRSL1, ZNF778, HMGN5, VPS37B, EIF4E2, RXFP4, HYOU1, DAPK3, SMN1, GPATCH4, DKC1, HMBS, PRKCZ, KMT2D, GALK1, IRF2BP1, RPL36, RRP12, AXIN2, PLCG2, SSR4, MBD3, TIMM23B, POLR2J3, PWP2, EPN1, MAFK, ZPR1, MOB2, PPAN, TWNK, MCM5, GNRH1, ATOX1, CILP2, LILRB3, ZC3H6, PLD1, CYTL1, DOK3, TNRC18, MEPCE, NOP2, DDX21, BOP1, PLEC, ANKRD30BL, STIP1, MYO15B, TNK2, ALS2CL, NEDD8-MDP1, TMEM106C, SP100, VASP, ENTPD6, MAP2K7, PSMD14, ZNF707, SS18L1, VARS1, DPH2, AFF3, TBC1D10A, AMPD2, C9orf78, PPIC, TGFB1, NDUFS6, TFAP4, TMUB1, MT1H, RTEL1, PHRF1, UBA2, NSA2, SH3BGRL, ARHGAP23, CCT3, CABLES1, FURIN, FOXA2, ZNF668, COX14, NUFIP1, CCM2, CNOT3, CEP70, RPS6KA4, TAF1C, PKIB, STK11, HGH1, FYTTD1, PLEKHN1, PSMD2, TSPYL2, PLK3, PSMC3, FAM47E-STBD1, RPS17, ZNF768, ELAC2, RNF25, SNAP47, PTGES2, RIC8A, PPP4R3A, POLR1G, REXO4, NPM3, VWA5A, ZMYND19, FTSJ3, CES2, BRD4, SMPD2, PPP1R3F, BCAR1, P2RY11, DMWD, FAM229A, EIF4A1, MICALL1, SLC16A4, WDR43, TMEM14A, FBXO32, RNF213, SMC5, DSP, PRMT1, H4C12, KHSRP, PRKAR2A, HNRNPM, DHTKD1, SLC38A2, PRDM6, PFAS, TRIM35, CIC, CASTOR2, PES1, YKT6, TMEM204, DNAJC9, HMGA1, PIGY, PRR12, USP19, IMP4, CSK, WDR4, SETD1A, HIRA, COPE, ADAMTS17, PRR14, AQP7, SMARCB1, INHBA, METTL25, TUSC2, SF1, FBN1, CD2BP2, PITPNM2, STIMATE, ALKBH2, BARX1, MRPS18C, CDKN1A, CROCC, ZNF202, TNFAIP6, CHMP4B, U2AF2, METTL1, KLF9, ANAPC2, RND1, AAMP, NBPF19, FAP, UNC93B1, ARFGAP1, STK38L, RAVER1, LAMP2, EIF1AX, MPND, CCDC51, SLC5A6, FBRS, ZNF414, RNF19B, CLPTM1L, AKAP1, SRM, ACY1, ALDH1A3, DNAI4, DOC2B, PODXL, BCL9L, LRP3, NIBAN2, MCM2, FOXP4, MIDN, SLC39A7, NOP56, HIGD2A, STK40, ESF1, LGALS1, PPP1R37, ARIH2, SCNN1A, WIZ, IQCE, WDR1, C6orf47, PTPN23, TAFA3, UBE2N, RRBP1, HIP1R, DAZAP1, FLNA, VCP, SLC4A11, IFITM3, CD63, EPHB1, TAP2, GNL1, TZMP1, AHNAK2, MTFP1, ZNF469, CSNK1G2, POLR3D, ABHD17A, DDX49, WNK2, EIF5A, KLHL26, MAPKBP1, SLC39A3, SDF4, PXDC1, ZNF579, TLE5, MAP7D1, MLLT6, EBNA1BP2, JMJD4, DNTTIP2, GPR173, PHC2, BZW1, ZMAT2, GTPBP6, SLC75A1, ZNF35, MTFR1, CHST2, BRSK1, TRIM59, NDUFC2-KCTD14, TSNARE1, COX19, CISH, CHLSN, LTV1, CCDC86, FANCD2OS, CDC42EP1, DCHS1, SLC35F2, IDH3A, RIN3, PKN3, DPP3, DDX19A, E2F4, SSRP1, SNRPA, TBC1D3B, CPSF4, BCL2L1, NLE1, CTRL, RRS1, TBC1D9B, NUDT6, LAPTM4A, PASK, MON1A, RHOC, NFKBIB, ENTPD7, ITPKC, OXT, EIF3CL, PIN1, NFKB2, DSC2, ZNF611, AKAP7, SRRT, RSRC1, TSPO, CCDC137, UBALD2, IL12RB2, MYC, LRWD1, GCSH, TEAD4, SCAF1, GOLGA2, SPHK2, SYN1, PMEPA1, PITPNA, GIMAP2, GTF2H2C, LSR, DBN1, NKX3-2, MAGOH, CMIP, VTI1A, CRCP, SPP2, NBPF20, GATAD2A, DHX30, NAT9, ZNF580, RNF187, RASSF8, IPO4, H2AX, CITED4, SF3B4, DDX41, GUCY1A1, MSI1, UQCC5, GABRA4, C1orf35, IKBKG, NDUFA13, PUS1, TOLLIP, OGFR, RPS27L, ATAD3B, TMEM52B, DDX54, LMO7, TOP1, RAB35, FBXW5, LIMS3, NCOR2, PPP6R1, DNAJC11, AP5Z1, AKT1S1, PSENEN, BAZ2A, MREG, BANP, RGMA, POLR2J, BCL2, PALM2AKAP2, CCNQ, MGST1, CD8B, NACC1, GSTA4, POLR2E, KRT8, DDA1, UBE2J2, PHETA1, SDF2L1, KRT10, DPP9, GINS3, TPP1, TPRN, PARP1, NUFIP2, MGLL, DHX34, PMM2, KIF1C, KRT18, TNIP1, LPCAT2, MRNIP, SET, VMA12, KLC2, TAOK2, KCTD5, SVIP, NAP1L4, PUS7, AP1B1, THBD, BEGAIN, FAM227B, PAGR1, MPV17, ZBTB16, RPP40, SNRNP40, UNKL, ABHD14B, NEURL4, CENPT, SEC14L2, GNPNAT1, KIAA0513, DCAF13, ZC3H4, AP1AR, TRMT6, SULF1, ZNF408, CARNMT1, DDX11, TIMM44, RIDA, TRIM62, GSK3A, ERICH1, RASAL2, UGT8, MAPK1IP1L, ATAD3A, HGS, SMIM30, GLRB, CD93, GNL3, ABTB1
Column: 41467_2018_5573_MOESM11_ESM.xlsx-Sheet1-Unnamed_1
Caption: determine which genes were specifically enriched at each stage, we used WGCNA to define **9**  Supplementary Data 9

Paper: PMC6128860 (part 1 of 7)
